Paper: PMC5444738
Gene lists read by software from the paper's tables and supplementary files (Rummagene). Names were converted to human gene symbols, whatever the organism studied; row order is not kept.

Column: oncotarget-08-30217-s003.xlsx-CHUANG_OXIDATIVE_STRESS_RESPONS-PROBE; oncotarget-08-30217-s002.xlsx-CHUANG_OXIDATIVE_STRESS_RESPONS-PROBE
Caption: material in the form of excel-files named “Supplementary Table 1 (VLX50 10 μM)” and “**Supplementary Table 2**
Genes (21): PSMD3, CYP1B1, MIA2, PSMD12, MT1X, MT1H, HSPA1B, FAS, DDIT3, LIF, HMOX1, RPL38, NQO1, GDF15, RCBTB1, EPS8L2, PPP2CB, DKK1, FDXR, JUN, EGR1

Column: oncotarget-08-30217-s003.xlsx-SEMENZA_HIF1_TARGETS-PROBE; oncotarget-08-30217-s002.xlsx-SEMENZA_HIF1_TARGETS-PROBE
Caption: material in the form of excel-files named “Supplementary Table 1 (VLX50 10 μM)” and “**Supplementary Table 2**
Genes (25): SERPINE1, ALDOC, SLC2A1, PGK1, GAPDH, CDKN1A, P4HA2, ADM, ENO1, LDHA, ALDOA, EPO, CITED2, VEGFA, PFKL, PKM, TFRC, BNIP3, HK2, TPI1, IGFBP2, HK1, IGF2, SLC2A3, HMOX1

Column: oncotarget-08-30217-s003.xlsx-HALLMARK_APOPTOSIS-PROBE; oncotarget-08-30217-s002.xlsx-HALLMARK_APOPTOSIS-PROBE
Caption: material in the form of excel-files named “Supplementary Table 1 (VLX50 10 μM)” and “**Supplementary Table 2**
Genes (113): DFFA, ERBB2, BTG3, ADD1, PAK1, RETSAT, GADD45B, FDXR, CDC25B, CDKN1B, CTH, IL18, ATF3, TSPO, CASP6, BNIP3L, MGMT, DNM1L, RHOB, CREBBP, CFLAR, CDKN1A, MADD, BCL10, GPX1, IFITM3, WEE1, PDCD4, VDAC2, DNAJC3, CASP7, GCH1, CASP3, ANXA1, PLAT, TGFBR3, DPYD, IGFBP6, BID, IER3, SQSTM1, EREG, H1-0, SMAD7, GPX4, GSR, BAX, GADD45A, EGR3, CASP9, APP, JUN, HMGB2, PMAIP1, CASP8, DAP, GSTM1, FAS, SOD2, DAP3, PPT1, GSN, RELA, PTK2, TIMP1, BCL2L2, HMOX1, EMP1, SOD1, TNFRSF12A, ENO2, ETF1, EBP, CCND1, BCL2L1, BIK, TOP2A, CASP2, DDIT3, CTNNB1, ERBB3, PPP3R1, IGF2R, CLU, CYLD, SAT1, F2R, CDK2, SPTAN1, BCAP31, CD44, PSEN1, CAV1, PRF1, SLC20A1, DIABLO, CASP4, DNAJA1, RARA, MCL1, BCL2L11, RHOT2, TAP1, IFNGR1, BRCA1, IRF1, KRT18, HSPB1, PEA15, PPP2R5B, LMNA, SC5D, PSEN2

Column: oncotarget-08-30217-s003.xlsx-CATION_CHANNEL_ACTIVITY-PROBE; oncotarget-08-30217-s002.xlsx-CATION_CHANNEL_ACTIVITY-PROBE
Caption: material in the form of excel-files named “Supplementary Table 1 (VLX50 10 μM)” and “**Supplementary Table 2**
Genes (20): KCNQ2, RYR1, CACNB3, KCNMB4, CACNA1A, SCN11A, KCNJ14, TRPV1, GAR1, P2RX4, KCNK1, KCNN4, KCNK5, KCNS3, CUL5, KCNJ12, SHROOM2, TRPM2, PKD2, TRPC1

Column: oncotarget-08-30217-s003.xlsx-HALLMARK_KRAS_SIGNALING_UP-PROBE; oncotarget-08-30217-s002.xlsx-HALLMARK_KRAS_SIGNALING_UP-PROBE
Caption: material in the form of excel-files named “Supplementary Table 1 (VLX50 10 μM)” and “**Supplementary Table 2**
Genes (75): EMP1, DCBLD2, PLEK2, BTC, SCG5, PLAT, ABCB1, DNMBP, F2RL1, MAP4K1, GPNMB, EPHB2, HDAC9, MMD, ALDH1A3, SPP1, DUSP6, TFPI, AKT2, ADGRA2, TRIB2, ADAM17, ZNF277, CPE, MALL, MMP11, PLAUR, YRDC, ST6GAL1, FBXO4, TSPAN13, SPON1, MMP9, PTBP2, USP12, GPRC5B, RGS16, ETV1, ANXA10, AMMECR1, FGF9, RABGAP1L, FCER1G, WDR33, EREG, ETV5, KLF4, SOX9, PLAU, BTBD3, ID2, FUCA1, AKAP12, GFPT2, LIF, MAP7, BPGM, JUP, GLRX, SPRY2, HBEGF, TRIB1, EVI5, ETV4, NRP1, TMEM158, CBR4, KCNN4, CA2, TNFAIP3, IGF2, GALNT3, PPP1R15A, RBM4, ERO1A

Column: oncotarget-08-30217-s003.xlsx-HALLMARK_KRAS_SIGNALING_DN-PROBE; oncotarget-08-30217-s002.xlsx-HALLMARK_KRAS_SIGNALING_DN-PROBE
Caption: material in the form of excel-files named “Supplementary Table 1 (VLX50 10 μM)” and “**Supplementary Table 2**
Genes (34): KLK8, SHOX2, SKIL, SLC29A3, SLC16A7, MSH5, VPS50, MACROH2A2, CDKAL1, SELENOP, WNT16, ARHGDIG, GAMT, BARD1, SPHK2, KLK7, CPEB3, RIBC2, ENTPD7, ASB7, KCNQ2, RYR1, TNNI3, AKR1B10, TCF7L1, EDAR, CELSR2, NR4A2, FGFR3, PDK2, KRT15, IGFBP2, SNN, ADRA2C
